Source: Rummagene, which extracts columns of genes from supplementary tables. Genes are given as human symbols even where the study used another organism, and not in the table's order.

Genes (19): CCL17 CCL19 CCL2 CCL3 CCL4 CCL5 CXCL1 CXCL10 CXCL11 CXCL12 CXCL13 CXCL9 IL13 IL17A IL1RN IL2 IL4 IL6 TNFSF13B
Column: pone.0161656.s002.docx-0-Cytokine_chemokine
Caption: been shown to be elevated in a number of inflammatory disorders of the brain (**S1 File**)  Table A. The detectability of CSF cytokine/chemokines in controls. Table B. Comparison between median CSF cytokine and chemokine concentrations in ADEM, anti NMDAR E and EVE groups according to T and B cell effector groups.Table C. Key Cytokine/chemokines, their cellular source, cellular target, role in neuroinflammation, and association with neuroinflammatory disorders and other neuroinflammatory markers.(DOCX)  Click here for additional data file

Paper: PMC5004915
